Paper: PMC10870454 (part 4 of 5)
Source: Rummagene, which extracts columns of genes from supplementary tables. Genes are given as human symbols even where the study used another organism, and not in the table's order.

Column: 12974_2024_3037_MOESM4_ESM.xlsx-3D_co-culture_DEGs_per_cluster-gene
Genes (1608): VPS52, VEGFB, CELF1, MARCKS, RPRD2, NPC2, ENG, CMKLR1, GTSE1, VNN1, NEMF, GPX3, YWHAZ, MTPN, FEN1, VMO1, NPL, S100A10, NDFIP1, CCNL2, TNIP1, POLR2H, SH3KBP1, TSPAN4, TCF7L2, NRP1, CD163L1, LY86, TRAPPC10, CARD8, ATP5MC2, PI4KA, NUMA1, PARP14, THBS1, NCOA4, AIP, ATM, TMEM71, FMNL2, EREG, DDX39B, KDM5D, SETDB1, N4BP2L2, TTLL4, EIF4EBP2, RNF13, TOMM34, ZNF638, TMEM127, FBXO38, GLUL, SGSH, SMIM14, KIF20A, USP34, PRKAR1A, TET2, DPP7, S1PR2, UBE2D1, VMP1, LYPLAL1, XBP1, RENBP, TNS3, LAMTOR4, F13A1, ARID1A, LPAR6, CCDC88A, NRP2, P2RY6, GPR137B, PRNP, ZNF589, SCAMP4, FPR2, KCTD7, UNC13D, CSNK2A2, MED15, TRRAP, AKIRIN1, RASSF4, MARK3, DENND1A, GGA3, CSAD, STAT2, INTS11, CD63, LILRA5, MYO1F, TTC14, RABGAP1, NOP10, TCERG1, BIRC5, PFN1, CPD, PPP1R21, SUMO3, NINJ1, GLS, IGF2R, ATAD2B, SH3TC1, HERC3, GPR34, GOSR2, RNF31, XRN1, AKAP17A, ZC3H4, NUPR1, SLC12A6, RBP1, FAM20C, NDUFV2, ANLN, BACH1, CR1, PTPN22, STAC, ENO2, BUB1, ZZEF1, BTAF1, ITSN2, GBP2, EFHD2, KMT2B, CP, PCGF3, CHMP4B, PDGFC, TRPM7, ALOX5, UQCC1, LHFPL2, TAGLN2, ANKRD17, CLASRP, ENTPD1, ADGRE5, SLC36A1, NLK, KMT2D, ATG4B, CCDC159, TTK, UBE4B, SYF2, GBGT1, SLC18B1, STAB1, PTPN12, NUF2, CDC20, NR1H3, JMJD1C, LAMTOR1, DONSON, DENND4A, PRAM1, WSB1, SOS2, ZMYND8, HERC1, TPP2, MMP2, DIP2A, VPS13C, ANKHD1, EEF1G, FCGR2B, CYB561A3, RASA4, MACF1, THOC1, GID8, KIFC1, GOLGA7, S100A9, SERINC1, ZFC3H1, MERTK, CALR, WDFY3, C1RL, DARS1, IL17RA, STT3A, AHNAK, CELF2, SCARF1, RAB27A, PNRC1, AQP9, KANSL1, GPR141, SSR4, GLMP, EHBP1L1, KIF2C, PCBD1, ATP5F1E, PSMB10, G3BP2, MKI67, CXCR4, SLFN11, ZNF394, CD163, SCO2, MCM3AP, CKAP4, LAMB2, HSP90B1, UBR4, CALM3, NAGK, FOXM1, MPEG1, LGALS8, EVI5, CHP1, UBXN11, TNFAIP2, PDCD4, UAP1L1, MSN, SNX5, FOXP1, IL10RB, PCSK5, CBLB, ETNK1, JUND, MCOLN1, RAD51AP1, STK24, ROMO1, ITPR2, SLC7A8, DCUN1D3, H2AZ1, NCF4, DMTF1, TMED7, DMXL2, FOLR2, SIPA1L1, SPG11, EDC4, BPTF, ZNF783, SGSM2, FAM120B, RASSF3, SLC8A1, CNPPD1, PTMS, SLC5A3, MTHFR, BTG1, CBX3, CD276, SRSF11, AVL9, RIC1, ELL, CTSZ, NUP205, DUSP1, NPHP3, CENPS, RB1, LMNB1, ZC2HC1A, TGOLN2, PCF11, SLC3A2, U2SURP, STXBP5, PPP1R11, FCHO2, ARHGAP26, LDB1, CNBP, TBC1D15, MARCO, DMXL1, CTSH, ZNF655, TMBIM1, PSTPIP2, AKT3, ARHGAP45, SYMPK, ADAM9, GIT2, BRD10, ANP32B, DUSP10, SRGN, DENND3, LILRA6, P4HA1, TMEM63A, COMMD10, RACK1, ZSWIM8, ATRX, PCED1A, CREG1, PBK, IL1RN, ARL6IP1, TIAL1, RNASE2, CYBC1, GATM, ADAM28, GIGYF1, RHOT2, GAB3, PHYKPL, IRF5, MKLN1, C19orf25, CLTA, GOLT1B, CENPH, SFT2D1, TMUB2, AFG2A, PPT1, TST, SLC38A10, SNX10, TRIM38, FBP1, STX6, HECTD4, CCL13, IER2, NBEAL2, GOLGB1, AMBRA1, RNF135, MAP3K8, RNH1, CDKN2C, ST8SIA4, GLIPR2, SAPCD2, FGD2, AKAP10, GPSM3, SCD, ZNF687, SPC24, TNIK, KIFC3, TPX2, OTULIN, CDCA2, LTA4H, CXCL16, IPO9, IKBKB, IGFLR1, DUSP22, VPS8, SF3B1, TIA1, PRP4K, INTS3, TMOD2, ATXN7, CKS2, LOXL3, PARPBP, SPATS2, AGTRAP, TCF25, COP1, HCK, CD48, ZMAT2, LCP1, SPG21, SLAMF8, KDM5A, C1orf162, EIF3H, FAM193B, ARL6IP5, NDUFB7, SLC37A2, CPVL, LTB4R, CD93, OLFML2B, EPN1, PARP8, GNAQ, ARHGEF2, KLF6, CEBPD, SLC31A1, EXOC6B, SLC6A6, SETX, GBA2, DOCK4, S100A4, EP300, PLBD1, KIAA0232, UQCR10, PMP22, RUBCN, CYTIP, WDR11, RUBCNL, SNX6, GINM1, EXOC1, WDR70, COXFA4L3, EDF1, ACE, NMD3, COL23A1, RAC2, IMMP2L, HCST, LITAF, SEM1, CD80, NAGA, CALU, NAA10, CD300A, ZGPAT, CCL2, CDC42SE2, VIM, CHI3L1, UBE2R2, COTL1, UBL3, GMIP, CAPRIN2, SPG7, TSPAN3, ARHGEF10L, GGH, ATP5F1A, PLAUR, TRPS1, OSCAR, HELZ, AKAP9, RILPL2, JUNB, CAST, UBR2, CEP120, CENPU, TYMP, KDM4C, ZSWIM6, ALOX15B, RAB5C, CENPE, STK17B, ARRDC1, STAU2, C1QA, SERPINB9, WDFY2, MAPK13, YEATS2, PRPF3, ERO1A, CIT, RNF213, FOS, GLRX, PFDN5, ELK4, LYST, ANKS1A, SH3PXD2A, RBM14, CDK5RAP3, SMIM20, ABCA6, SLC9A1, MAP3K3, PRCP, TCEAL8, KIF23, ACTG1, TRNT1, NCAPD2, LST1, KIF13A, WWOX, GSTO1, GTF3A, SENP3, EIF1, NFAT5, NUSAP1, RHBDD2, ALG13, USP4, PILRA, FYRD1, GPR155, KDM2A, NSMCE1, AAMP, F11R, CFL1, MID1IP1, ARHGAP15, TP53INP1, DCPH1, KIF11, OXCT1, ACAD11, TCN2, GSAP, CD151, ASXL1, FGD4, ANKRD36B, IFITM10, ANKRD36C, LILRB5, RBM5, ATP6V1F, IDH1, SKP1, AP3B1, RABAC1, GPNMB, MS4A6A, METTL17, AKAP11, AAK1, RALGDS, TRAPPC9, RASSF1, RUMY3, PDK1, YTHDC2, SRSF5, TNK2, MSR1, HNRNPH3, NEK2, TMC6, CDC16, EPAS1, YIF1A, WNK1, PLA2G4C, GTPBP2, RAPH1, PLXND1, EPHX1, ZNF316, TROAP, SLC31A2, NOP53, ATP6V0C, PLD3, MYBL1, IL6ST, PHKB, SELPLG, MCEMP1, TFCP2, COG7, ZFYVE26, SERF2, SRRM2, SLC46A1, TUBGCP6, WDR33, GNS, KIF4A, SURF4, ASPH, ORMDL1, IRS2, SRSF7, FCGRT, LTAP1, AP1B1, MROH1, RCN3, BRPF3, TMLHE, METAP2, TREM2, DEPDC1, SCARB2, UBE2S, NDUFC2, ERICH1, CHST2, SMC4, C19orf38, CDC50A, SELENOW, LY6G5B, ZBTB25, RBM39, EIF4G3, FCAR, GABBR1, FHIP1B, MS4A4E, ITM2B, MXI1, SLC11A2, TCIRG1, CCND3, XPO1, GABARAP, ABCD4, TMEM259, BTBD19, ZWINT, PIK3CB, PPP2R5A, KMT2C, COPS2, INTS6, DVL3, TCF4, TFEC, CHST11, ARGLU1, SRI, MKNK1, TMSB4X, EHMT1, ADIPOR2, DOCK7, IRF3, OLR1, HSPA6, ANAPC4, SDC4, BCL2A1, ALDH2, TENT2, RCBTB2, TTYH3, SYNRG, SOD2, S100PBP, ARL15, CORO7, ANXA1, PYGL, SEC62, RASA2, APBB3, ADGRE3, KLRG1, LZTR1, THOC7, HERC4, EXOC3, CAB39, CD38, MCRIP1, CAPZB, CDC42SE1, PLCB2, LGMN, SGK1, NABP1, KMO, PCMTD2, KLHL2, CYP27A1, ESCO2, ANKRD44, TRIO, ANKRD10, NCAPG, TMT1A, BEST1, ARL17A, ICAM2, ULK4, GRINA, APPL2, NF1, FNDC3B, ARMH3, RHOA, SLC2A3, TMEM236, MPHOSPH9, SETD3, TMEM147, STT3B, LAPTM5, LZIC, INTS1, SBNO2, TNRC6A, ATP5F1D, AMDHD2, SET, ARHGAP4, A2M, RNASE6, HMBOX1, CEP55, LILRB1, CDA, CTSC, C1QB, CSTB, POLR2I, RNPC3, APC, CYTH4, CCNL1, EIF4A1, PNN, ANAPC16, C1QC, RXRB, SPI1, CD300E, HEXA, CDCA5, SPN, SNAPC3, CDK13, PHF3, LPP, ZCCHC2, WDR6, MLKL, SLC38A6, ZBTB1, DEPDC5, ADD3, NDC80, TRA2B, RAB31, ITGB2, HNMT, SLC22A15, BDP1, ABCD1, CFLAR, DLGAP5, CLEC4A, NCOR2, DISC1, CCDC69, STAG1, CLASP2, P4HB, ABCC3, CYBA, OSBPL8, UXS1, NOTCH2NLB, ATP6V1E1, LAMP2, USF1, BLVRA, DCK, PHC2, PARP9, ZMYM2, UBE2J1, PRXL2A, CRYBG3, BUB1B, ARFGAP1, MYO18A, NET1, PPARG, RBM6, LRP1, LYSMD2, MYO1E, HSPA8, ECPAS, CSTA, MAFB, TTC17, SDHB, EIF2A, ARHGAP9, ABCA1, CTDNEP1, ANKRD12, INPP5B, RELT, AGPAT4, VCAN, ZNF580, MDM4, GON4L, GPCPD1, EIF3M, NDRG1, SLC9A9, NBPF26, CD82, RASSF5, CTSS, AP3S1, KANSL3, ATOSA, RAB13, NOTCH2NLC, THBD, EIF3L, ADSS2, PARVG, KLC1, RPN2, BRD1, MLLT10, IGSF6, SAV1, LAMP1, SZRD1, AK4, SLCO2B1, TRA2A, ANO6, UBA7, LIPA, GCHFR, LRCH3, CIITA, JAK2, CHEK2, ARHGEF40, RAB7A, MYO15B, NDUFB9, ARID4B, TPP1, ARAP1, EVI2A, FUCA1, SART3, FGD3, BLTP1, ZFYVE16, TMEM176B, WWP1, TAF10, STX2, PIM1, VEGFA, DEF6, RC3H2, SLC11A1, CENPA, BBLN, C2CD5, FAM107B, AKAP13, CD9, LGALS3, FUS, PTK2B, UTY, S1PR1, SH3BP2, MCFD2, RHOBTB3, HUS1, KIF20B, VAMP3, FTH1, BIRC6, ZEB2, TRABD, ANXA2, IGBP1, BCAT1, FLCN, LYZ, TMEM59, NCF2, CCNB1, UHRF1, ICAM3, FAM111A, PRPF39, TAF1D, PLA2G7, KHNYN, TBC1D12, RAB11FIP1, COMMD6, ZDHHC21, MITF, COMT, GLTP, RGL1, SERPING1, NDUFB10, ABCC5, CREM, TRAM1, LUC7L3, ZNF358, SIRPB2, GRAMD4, MAT2A, H2AX, SDC3, GGNBP2, KIDINS220, KPNA2, DDX46, LTBP3, KDM5C, LUC7L, CYBB, HGS, SETD5, ASAH1, VSIR, CCT4, GLIPR1, TRPC4AP, CLDN7, CIMAP1B, LRRK2, COX4I1, WARS1, POLI, IRAK4, PPWD1, MGAT4A, KDM4B, DOCK2, AHRR, RRM2, SH3BGRL, BASP1, TNKS, RGS2, AKT1S1, MAN2B2, ITGAM, VPS45, FUCA2, PEBP1, IRAK1, WDR91, ABHD5, OGT, SELENOO, METTL9, TIMM10B, KIAA0930, ANXA5, RRAGD, SUPT7L, LAPTM4A, LYN, DNAJA2, MPP1, GALNS, UBE2C, CDKN3, LMBRD1, GAPVD1, AIF1, ASCC3, NAIP, ZNF644, RASA1, VNN2, TMEM38B, OGA, UBR3, ZKSCAN8, RNASE1, ZFAND5, CAMLG, AGRN, SIGLEC1, PPIB, DIAPH1, TXNIP, GTF3C3, ARHGAP21, ZNF467, PAXBP1, LILRB2, DUSP3, SLC7A7, CPNE3, POLR2L, DIDO1, SLF2, HNRNPLL, TREM1, RRBP1, PPP6R2, CNN2, TIMP1, ACAP3, SMAP2, PLTP, S100A8, PCBP1, ZNF385A, FNDC3A, RSRC2, VPS53, AFDN, STRADA, HSPB1, ITGB5, IFNAR2, NUDT1, ZFP36L1, USP33, NUP85, DAZAP1, SNX29, ACTB, SLC38A7, USP19, IFNGR1, BST2, ENO1, HAVCR2, C5AR1, MYDGF, UCP2, TMEM183A, SPAG9, GCA, CSF1R, UBE3A, NISCH, MRC1, LSS, SREBF1, DOCK5, TXNL1, GGA1, FRMD4B, PSD4, NFKB2, NCAPG2, ATP9B, HK3, EVA1B, PHF20L1, CD209, ADORA3, EIF1B, TOMM7, UQCRB, MSANTD3, SNCA, BLTP2, ZNF292, RPTOR, CST3, MON2, TUBB, SPAG5, IKBKG, CD59, GALK2, IFITM3, CDK1, GYPC, SENP6, RBPJ, ARHGEF1, TNFRSF1A, ASPM, CYBRD1, USP40, TLN1, SMARCA4, CTSL, CREBL2, DNMT3A, QKI, ZNF33A, LRRK1, NLRP3, CSF2RA, LFNG, FLOT1, FLOT2, REL, COX7C, SLC25A36, PRC1, CDKN2D, LRCH4, INPPL1, FAM111B, CXCL5, DPP8, TOP2A, HSD17B11, VPS9D1, TYROBP, WDFY4, CHKA, BLVRB, CNDP2, HIPK2, HMGB2, WDSUB1, SELENOF, HK2, IGFBP2, ELOB, SPCS1, DNMT1, GNPDA1, PSPC1, RTN3, MPC2, DCTN1, YIF1B, TXNDC5, EZH1, FXYD5, RCOR3, PLK1, HNRNPA2B1, FN1, UBE2D3, CLEC4E, C3, CDCP1, DDX5, OPN3, AASDHPPT, HROB, IVNS1ABP, OAZ1, IFFO1, CRIP1, PER3, MEF2A, ARHGAP11A, PBX2, EPC1, ZNF117, CA2, SLC26A11, COG4, CEBPB, TK1, TGFBI, SEL1L3, KRIT1, GIPC1, KDM3A, HEXB, TMSB10, USP25, ATP13A1, KDM5B, UBR5, SIN3B, GTF2H2, MYO9B, USP15, C5AR2, CHCHD2, RELCH, PCGF2, ANAPC7, TANGO2, RBM33, PLXNB2, PIK3R6, ATG7, CCNB2, SAFB2, CKS1B, CD55, IFI6, TRIP12, TYMS, FCGR1A, WASHC4, DDX3X, KDM7A, PDE4DIP, FCER1G, TPD52L2, G0S2, ARHGAP10, SNX3, PCBP2, RIN2, C11orf68, PABPC4, WASHC1, TNNT1, AP2S1, LSM6, CBFB, TOP1MT, ISCU, CLCN5, CAMTA2, DDOST, RNPEPL1, CALCOCO1, CCNT2, NT5C2, SPARC, SCAMP2, EIF4B, ALPK1, MGLL, HSD17B14, CIRBP, CREBZF, NSD3, PRR12, FAM133B, ADAM10, VAMP8, FHIP2B, PGD, BHLHE41, MYL6, RABGGTB, BCL10, FMNL1, CLK4, ELF1, CEPT1, MT2A, MGST3, ZDHHC8, GRK2, RAP2B, SRGAP2B, PHF1, NXF1, FUBP1, RUNX1, RSRP1, NCK1, RRAS, CNIH4, ENOSF1, ACSL4, KCTD9, INCENP, TAP2, CLEC2B, PIKFYVE, GRIPAP1, GM2A, S100A6, AP2A2, PGS1, KAT6A, STMN1, SSH1, SOCS3, REV1, TMEM258, CSDE1, STX16, ATN1, CCNA2, PEPD, S100A11, QPCT, CLEC12A, ADAP2, CFDP1, TACC3, KAT6B, CKAP2L, CLN8, PRDX6, QRICH1, USP48, UPP1, SNX13, LILRA2, CYTH1, FTL, ADI1, CTBS, MYADM, ZNF141, CLEC16A, CDKAL1, CSTF3, CRTAP, NLRP1, SERTAD2, TMEM219, DDHD1, CKAP2, CXCL8, HIPK3, MAF, SWAP70, STARD10, L3HYPDH, KCTD12, LGALS1, RAP2A, SULF2, TMEM45B, TXNDC12, AKR1B1, GPX4, SDCBP, SLC44A1, ASH1L, IL4I1, CD300LF, PPIP5K2, NCF1, RNASEK, PBRM1, CMTM6, TYK2, INPP4A, CAPZA2, ACADVL, ATG16L2, VASP, UBA52, TMEM86A, ARHGAP18, KIF1B, VPS13B, CDV3, YIPF3, PPDPF, IL3RA, CENPN, TIMP2, ARID4A, PCNX1, CH25H, ARHGEF3, DSC2, AMPD3, ATP8B4, TNFRSF14, CD74, SUCNR1, SNRNP70, CFP, GSK3A, AGPAT2, DAB2, PTTG1, CD37, MEA1, SGO2, APAF1, CNTRL, CCDC88B, VENTX, ZDHHC20, RGCC, AGO4, KIF15, IRAK3, FCGBP, BAZ2B, CTSD, DEPDC1B, TSPO, NKTR, AURKA, SEMA4D, CD44, ACSF3, SDR39U1, WDR82, ANKRD13D, TNFRSF1B, SVIL, HVCN1, TNFAIP3, PRR11, IKBKE, PNISR, CBFA2T2, EWSR1, KSR1, RAD51B, RABGAP1L, MED22, BRI3, HOMER3, PDIA6, GPSM2, LDHB, ARHGAP35, PCLAF, UBE3C, PTTG1IP, CLEC7A, CTSB, CKLF, MEGF9, FES, NCOR1, IL2RG, SERPINB1, GPI, TEP1, SCP2, DLG4, ZRANB2, MBD2, ZBTB48, HMOX1, RAF1, INTS4, B2M, SUGP2, CCNI, ANKH, EEF2, KCNMA1, ZNF516, CHTOP, TTLL5, BSG, SP140L, COG1, FAM162A, RBM8A, SELENOP, ALOX5AP, MKRN1, ERC1, CTNND1, BEX3, C9orf72, ATP6V0D1, MAD2L1, DELE1, MAP1LC3B, DAPK1, CDT1, C18orf32, ASF1B, FMN1, POGZ, PILRB, LRRFIP1, UPK3BL1, PLP2, CCDC14, HNRNPDL, MZT1, FNBP1, ARHGDIA, ADPGK, PKN2, CD68, RERE, SUN2, SLC35F6, AKAP8L, NR3C1, ARID5A, TGM2, ARHGAP27, ZNF552, RIPK2, TMEM176A, ABHD12, SSH2, CHEK1, MINK1, YBX1, IFI30, MYSM1, PAN3, RBM25, SAP25, APLP2, DENND4B, PTDSS1, DPYD, CENPF, SYK, OSGIN2, TMEM37, DENND11, SDCCAG8, ADAM8, HMMR, DCAF8, LACC1, ARF1, PTAR1, MFSD1, DNAAF9, ZSCAN26, TBC1D2B, NOTCH1, TMEM106A, FNBP4, CD52, ERCC3, KDM2B, GPATCH2L, CFD, CCR1, DOCK10, RGL2, SHCBP1, IL10RA, ACP2, GLYCTK, ITGAX, PPP1R12C, ITGAL, ENTPD4, STX11, BCL2L2, ECM1, REEP3, LENG8, EAF2, AEBP2, CLEC2D, ADAMTSL4, CD53, KIF14, IGFBP4, GPR183, ERP44, C2, CTSA, TAF7, SERPINA1, EXOC4, CCL23, MCL1, EMP3, GAK, MIF, NFX1, COG3, INTS8, TNRC18, IFI44, NPLOC4, HTT, BHLHE40, ADCY7, CYB5R3, ARFIP1, ATP6AP1, ARL4C, CHD2, DDX17, EVI2B, ERCC6L2, FER, DIS3L2, YTHDF2, TLE5, SORT1, DDX60L, FPR3, WDR81

Column: 12974_2024_3037_MOESM4_ESM.xlsx-Monocytes_DEGs_per_cluster-Unnamed_0
Genes (1265): NOD2, IL6ST, MARCKS, GAA, RBMS1, RABGGTB, ATP6V0A1, IKZF1, ZSWIM6, EIF4E, NGLY1, FTH1, NDUFA5, GPSM3, HMGCR, LSM4, CAPN1, LONRF3, FOSL2, ATP6V1B2, SLC26A11, ALDH2, NUMB, IL1A, UBE2J1, SASH3, NUP58, TNFSF14, EIF1, TYMP, TMC6, SERPINE1, DPYD, ITGB3, CYTH4, ENG, GLIPR1, METRNL, SMCO4, FGR, MAP3K3, SDCCAG8, PLEKHO2, MT2A, BTBD1, UBXN2B, WSB2, FGFR1, PJA2, MTMR3, CST3, BACH1, FCGR3A, STAT6, CD40, SPN, GPD2, CTNND1, NT5DC2, SLC49A4, PSMB5, BCL2A1, MESD, POGK, CMKLR1, MEGF9, UBP1, DEDD2, EHD1, A2M, NACC1, CD9, TXNIP, SLC38A1, TSPAN17, MAFB, ETS2, MTHFD2, GHITM, FLT1, ABCC3, DPH3, RAP1A, LAPTM5, MYH9, CYBB, TNFAIP3, AQP3, BLTP2, NOTCH3, IDS, RHOQ, OTUD1, CCRL2, SIGLEC5, CSF3R, TXNDC15, MYO1F, CD14, NDUFA6, ACOT9, SLC43A2, STXBP2, RASSF5, FERMT3, TRAPPC1, RASSF4, EFR3A, TIMM23, LDLR, CBX6, CXCL2, RUNX1, ARHGEF2, ADGRE3, ARHGAP31, CCNL1, CDA, PLBD1, DOCK4, CKAP4, OCSTAMP, STT3A, RCBTB2, CTSZ, FOSB, NOTCH2NLC, CYBA, DYRK2, CD55, CEBPD, PAK2, MYD88, EML4, TIMM17A, GPRIN3, TYK2, RNF44, S100A10, AIF1, OGDH, EFHD2, M6PR, EIF4G1, SGK1, LAT2, ETNK1, SLC27A3, PSMB3, NUP98, KDM7A, CRLF2, JARID2, RASA3, ARHGAP9, BZW1, RAC2, SLC16A6, KCNJ15, TXNDC17, SLC1A4, MFN2, HIGD2A, IVNS1ABP, HMOX1, PI4K2A, LIMS1, C9orf72, FAM120A, DESI1, SGMS1, ATP13A3, ARPC5L, MCEMP1, TLR2, ARHGAP10, BRI3, TBXAS1, CD1B, SLC38A2, SELPLG, ATG3, ARL8B, TMEM51, CD44, NRROS, MARCKSL1, NANS, TMEM35B, GDI2, MFSD6, CNN2, BAIAP2, SLA, CA2, HEATR3, FCGR2A, C12orf57, ATP1B1, NAMPT, PPT1, GPAT3, GGA2, SERF2, ITGAX, DDIT3, ST6GALNAC6, CD163, PILRA, ATP6V0D1, LGALS9, COX7C, AMD1, LSM6, NDE1, GNAI2, SLC12A9, G0S2, RGS16, ST3GAL1, CAMK1, SKIL, PDE4A, ZYX, CAPZA2, ITGAL, FBXL3, KLF4, SLC39A7, HSP90AB1, TFRC, DIAPH1, PLAU, MRAS, TUBB, BAG3, MMP14, COX7B, TBC1D14, TNFAIP2, STK17B, SRGN, DSE, TSC22D1, PRKD3, PKN1, ATP6V0B, PSMB10, YWHAQ, CYP2S1, SCG5, CCL22, LRRC8A, XRN2, SPRY2, IRF2BP2, ZFP36L1, ARHGAP17, USP12, STK40, TXNRD1, STX6, CLIP2, PLBD2, SCARF1, IRF1, NCOA4, ELOVL5, H6PD, SEMA4D, JUND, TMEM179B, DDAH2, PROCR, DOK3, GNA15, NPR1, COXFA4, ADSS2, DPP9, LRPAP1, DRAM1, TEX261, N4BP1, SERTAD2, SNX2, BLOC1S6, NABP1, TNFRSF18, PFKFB3, IL10RB, VRK2, PNRC1, CTDSP1, HERPUD2, NCOA3, TTLL4, IRAK1, P2RX4, TUBA1C, PACS1, ARRB2, DOT1L, HTT, ACTR1B, ATP5F1B, ENTPD1, THBD, FKBP1A, SIK3, CITED2, ADAM8, C1orf122, GLRX, CSRNP1, NAB2, CFP, TPST1, CYP27A1, ARF6, FABP5, MID1IP1, NOTCH1, FLNA, KLF13, STARD7, ICAM1, TIPARP, SOD2, ABCC1, TMED5, ILF2, ATP2C1, DUSP2, ALOX5, LRRFIP1, KIAA0930, STXBP1, C1orf54, IL1R2, S100A4, GBGT1, MAGT1, FMN1, AKAP13, SLC37A2, ALAS1, GNG5, PTPN12, C9orf78, NFKBIA, BAG1, NUDC, PRKAR1A, ACTB, ATP2A3, SETD3, CHKA, NUP188, UBXN6, MBOAT7, TIAM1, PRCP, FPR3, VHL, TTYH3, PTPN7, PSMA1, ATP6AP1, CBFB, MDFIC, HADHA, IRAK3, TMSB10, WNK1, ASAP1, PRMT2IP, USF2, ANKRD28, CHST11, TGFB1, QSOX1, DUSP7, SEL1L, AHCYL1, WASF2, CPEB4, BHLHE41, MALT1, GSAP, SLC50A1, CMPK1, TRIM8, AKR1B1, UBE2D1, FGL2, ITPR2, BAX, SLAMF8, SLC16A10, JUNB, STX4, HSPH1, FPR2, TNF, ELOC, CDK9, CLCF1, ATP1A1, CNIH1, SLC9A1, SEMA7A, TIMP1, CD300E, SPRED1, PARP12, CHD9, EMD, CHCHD2, OSBP, CDC37, CEBPB, FUOM, MYDGF, MARCO, UNC93B1, RNH1, RELB, SPAG9, TMEM43, RNASE6, SNX20, WARS1, USF1, VAMP3, DPYSL2, CD63, TMEM50A, TSC22D3, COX8A, SFT2D2, CTSD, CDC42EP3, TNIK, GLUL, HMG20B, RFTN1, FRAT2, MLEC, RAMP1, EPB41L3, IL2RG, CERS6, FTL, IFNAR2, FN1, AHR, DENND5A, ATP2B4, CLEC4E, DLGAP4, ARHGAP26, KYNU, PIM1, DENND11, CXCL16, IGFLR1, TRAM1, SLC25A3, ST14, MPEG1, USB1, SPRED2, TIMM13, CXCL3, RNF19B, ZCCHC2, ERP44, TMEM123, ABCG1, CLEC7A, CNOT8, COX7A2L, OLR1, LILRA2, PIM3, SERPINA1, SH3KBP1, GRN, PRKAA1, SLC25A37, EIF5, SLC29A3, CHD4, CD93, ACTN1, GLA, NFX1, RTCB, BST1, TMEM45B, PNKD, PSMC1, TNIP1, RHOU, NIBAN2, WAS, LTBP2, ADO, TSG101, TUFM, COX6B1, FKBP2, SERPINB9, NPC2, ANPEP, PIK3R5, GCLC, MAPK13, CSF1, SLC11A1, RIN2, CTSH, PIK3CD, SERTAD1, RNF10, MFSD12, LAMTOR3, IFNGR1, KIF13A, ITPRIP, MMP19, NDEL1, NOTCH2NLB, PDHA1, FAM20C, ACO2, PRKAG2, SEC63, ELMO2, KIFC3, FCER1G, CEBPA, TOB1, PHC2, STK24, EDEM2, TBC1D9, MILR1, NFATC3, NDUFB6, TIMM10, MICAL2, LMNB1, PIK3AP1, MAPK6, MAP3K8, NCOR2, TRPS1, PPIF, ARF5, FAM107B, HNRNPH2, ATG7, ALDH3B1, EGR2, SH3BP1, ALG2, PSMD8, PNP, NIBAN1, FYB1, NFKB2, POR, EPC1, CRYBG1, ETV3, ST3GAL5, CTDNEP1, STX16, UBTD1, IRF8, LAIR1, ABCA1, EHBP1L1, PIP5K1C, ESYT2, MPDU1, LPL, FAR1, PPP1R12C, PTPN6, PTPRA, PLD3, MREG, DYNLT3, FBXL5, NDUFB5, SIL1, LMNA, MYO1E, GLIPR2, EMP3, THEMIS2, NDUFS7, DHRS9, CD83, TGFBI, CDC123, CD276, AVPI1, C1orf162, CMTM3, IER3, ZNF706, FLRT2, SLC12A6, NAA20, CD52, RAB5IF, SPNS1, DNAJB5, NDUFV1, WDFY4, CORO7, NR4A3, IL4I1, MDH2, CYCS, SLC35B1, PDIA6, ITGAV, SEC61B, VDAC2, INTS11, GNG10, ACTR3, CPNE2, RASSF2, METTL1, TRPV2, DOK2, KCTD12, HOMER3, MATK, STIP1, ARMH3, SRI, SLC31A1, LRRC25, PCYT1A, ZC3H12C, SLC44A1, NRDC, INHBA, RPN2, NDUFS5, VEGFA, DCPH1, TREM1, DCSTAMP, COXFA4L3, CCL2, CELF2, TAF10, G6PD, MAFF, TMEM150B, GLS, PHLDA1, XPC, PPP1R18, PDPN, MMP9, JAML, EMP1, SLFN11, NEMP1, PGM2, STAB1, MITF, CCL3, TMEM219, TCIRG1, ARHGAP18, DUSP6, ARHGAP4, ERBIN, TAOK3, CPM, NADK, LCP1, MCL1, CEBPZ, ILRUN, FOS, PRKCB, PRPF40A, SF3B5, FOXK2, VMO1, DHRS7, SLC2A3, SRD5A3, POLD1, HNRNPK, CLUH, RNF149, GOLT1B, PXK, FNDC3B, RASAL2, TGM2, ATF5, COX6C, CLEC4A, SPATS2, IER5L, TM4SF19, GNB2, LGALS8, KLC1, PPARG, RNF19A, MPP1, VSIG4, ST3GAL6, PARP4, IL1B, ARPC5, SEC61G, SYK, PGLS, LIMK1, CALR, ZNF281, OXA1L, CXXC5, GSTP1, SNRPA, IFI30, MSC, HIVEP3, FOXP4, EREG, PLEK, CXCL8, NCF4, YWHAZ, NPLOC4, UFM1, MYOF, TMX2, F3, SRXN1, INSIG1, ALOX5AP, GOLPH3, C3AR1, DNAJA2, ABL2, TOM1, LARS1, CTSL, STK4, PRDM1, FMNL1, ITGB2, ACP5, APBB1IP, USO1, NRAS, RAB7B, TNFRSF21, RILPL2, TNFRSF10B, CRELD2, METTL9, MAGED2, HYOU1, P2RX7, UPK3BL1, NDRG1, CYC1, TBKBP1, MT1F, LILRB4, S100A9, LPAR1, CD2BP2, CMTM6, SMAD7, ATP5F1A, RUSC2, DNAJA1, PEA15, HCK, SATB1, LITAF, FEM1C, ATP6AP2, IQSEC1, SDC2, ZMIZ2, CCND2, DAGLA, TNFRSF4, MYC, ABHD2, LONP1, KDM6B, SEMA4A, AFTPH, PLEC, ZNF217, NCLN, SOAT1, UGDH, TNFSF13, MAP4K3, ATG16L2, FCAR, VSIR, RAB13, ADAM10, RGCC, BCAP29, RTN1, HTRA1, PPP3R1, PRKCD, PTK2B, RAB4A, PLXNB2, TSPO, ARPC4, DNAJC21, ZNF146, MGAT1, SPP1, DNAJC3, MSN, CD226, ARHGAP15, RARA, SLC41A2, GPX3, SEC11A, NDUFV2, TIMP2, ATP5MG, TAF13, RAB18, OSM, ZFP36L2, SREBF2, FAM13B, CD84, S100A8, NFIL3, SNAI3, SERPINB1, PECAM1, ARHGAP27, ATF6, VASH1, SPINT1, RHOG, TRAPPC12, SLC25A6, SMIM15, ATP5F1D, ZEB2, TNS3, RAB31, LRRK2, DEGS1, ECHS1, CALU, TRABD, RRBP1, BCL9L, PTPRE, NEK6, HERPUD1, FEM1B, WIPI2, HS3ST3A1, IL6R, PRXL2A, STING1, GM2A, NDST1, ID2, SRPRB, BEST1, SLC39A8, MEF2A, VCAN, BHLHE40, ADAM15, LYPLA1, TEX264, SORT1, SUN2, SNX10, SRP19, KCTD5, BCAP31, SYNGR2, TGIF1, ANXA11, PPP1R9B, LFNG, RAB1A, ALDH1A2, SRC, SAT2, LBR, SLC9A7, HSD3B7, ARHGEF10L, CLN8, CD1E, SKI, HS3ST3B1, CCL21, CXCL1, ATP5MC3, FLOT1, AFF4, KLF2, ITGB1BP1, GPC4, PSAP, CD37, ADGRE5, CYTIP, CD74, CD82, CALM2, KCNK13, CMC2, PLCB2, KLF6, SEPHS2, CD300LF, ZNRF2, RASGEF1B, FASTK, PPP6C, SOCS3, HK2, RNPEPL1, ATP5MC1, GPR137B, NDUFS3, IDH3A, ANKRD13D, DUSP5, NFKBIZ, RASSF3, SWAP70, ACOX1, BASP1, HDAC7, CLIC4, ITGAM, TYROBP, AGTRAP, WDFY1, ITGB7, PPFIBP1, SRA1, CAPG, TMEM109, CD1C, CTNNAL1, NCAM1, PPARGC1B, NINJ1, IGF2R, APLP2, VKORC1, SLC35F5, ARHGAP25, TMEM41B, RGS19, PITPNA, SULF2, CCR1, EEF2, ZSWIM4, NR3C1, CASS4, VWA8, RAB20, CNPY3, VDAC3, RHEB, BTG2, RALGDS, THAP12, CD274, DUSP4, LCP2, FSCN1, VAPA, NDUFAB1, UBAC1, CFLAR, MAML1, OGFRL1, ACTG1, RAB14, AP1S2, TMEM106A, SLC4A7, OGT, CCR2, LGALS3, TMEM176A, VARS1, PNPLA2, LTA4H, CHST15, SGPL1, CCDC47, RAB27A, TNFRSF1B, JOSD1, LUC7L3, DUSP1, AP2S1, KLF9, MTF1, MS4A7, FYN, SLC35B2, CAST, ZMPSTE24, MON1B, FKBP5, SLC7A7, ARID3A, LASP1, S100A13, AGAP3, SH3GLB1, TPM4, PPARD, CORO1A, SAMSN1, DYNLRB1, PID1, LYZ, VIM, CLDN12, GPR132, SLC16A3, RAP2A, IL1RN, HEXIM1, VAV1, MICOS10, UBE2E2, CELF1, SEL1L3, TCF7L2, EPRS1, FOXN3, HOMER1, COPE, GNA13, ASCC2, CTSC, TMEM39A, ATP5MK, SSH1, CPQ, MLKL, CTSA, CARD19, BLOC1S1, GSN, CCL24, FBP1, CHD7, CSTB, HM13, SCO2, COLGALT1, STOM, MXD1, H1-0, ALCAM, SDHB, MAN1A1, MAPRE1, OSCAR, POLDIP2, PPBP, SLCO3A1, TPD52L2, OTUD4, DNM2, TAPBP, IL3RA, H1-10, RSRP1, FGD4, ENC1, CD164, SPI1, TAB2, PMP22, ACSL4, TACSTD2, APEH, LRP1, RESF1, SHKBP1, MGST3, NT5E, VPS45, TRIM38, ARL1, LRRC8C, LYST, HIF1A, UBA5, MGAT4A, SPOCD1, HSPA9, MBP, UBASH3B, EVL, DDIT4, MEF2D, ATP9B, CRIP1, FCGRT, PCNX1, UBE2D3, ARPC2, BCL10, CHSY1, REEP3, SELENON, ABR, PREX1, AKIRIN1, CYP51A1, SNX3, MTMR14, MLF2, GPR35, SELENOH, DDX60L, SPSB1, GRINA, TREM2, COPA, ATF3, ITGA5, CEP170, SEMA6B, TMEM176B, NRP1, LILRB2, ATP6V1G1, JUN, TNKS2, ADA2, FPR1, HK1, ZNF366, SSR3, AGPAT2, IFNGR2, IBTK, PTAFR, VDR, MT1X, MGAT4B, INPP5A, ATXN1, UBA2, ATP8B4, CTNS, FYTTD1, CDKN1A, AMZ2, MAP2K3, ATP6V1E1, SNX19, RHOC, SLC1A3, PLP2, BCOR, CD300LB, UTP6, SCIMP, DMXL2, ARFGAP3, IQGAP2, PHPT1, RBPJ, FABP4, ZNF385A, SP100, LIPA, YBX3, CLEC5A, C5AR1, STAT1, GPR84, ZFAND2A, CXCL5, LSP1, EIF4G2, CBLB, TNFRSF1A, ZMYND8, HIPK2, RAB7A, SAT1, HPSE, RABAC1, SLC25A25, AFF1, HMOX2, PLXND1, SLC43A3, LMBR1L, SLC15A3, PLEKHO1, PPP1R15A, ISCU, TNRC18, REL, DNAJA3, ZC3H15, TOMM20, STARD8, NUP62, ADAM17, DNAJB11, RAB11FIP1, TIGAR, LGALS1, ORAI2, ATP1B3, TBCB, RNF11, CD86, PLSCR1, SLC44A2, GPR68, PALLD, TMED2, MYO1G, ARCN1, NOTCH2, CD81
